Paper: PMC9552692
Source: Rummagene, which extracts columns of genes from supplementary tables. Genes are given as human symbols even where the study used another organism, and not in the table's order.

Column: BMRI2022-4758189.nxml--Active_component
Caption: each group to predict the effective mechanisms. The successful docking results are listed in **Table 7**  Basic information of representative molecular docking resultsOrchinolEGFR2.402.602.20MAP2K1MAPK1ERBB22.10CCND12.30MTORVEGFABergaptinESR12.00ESR2IGF1R
Genes (10): ESR2 IGF1R MAP2K1 VEGFA ERBB2 ESR1 MTOR MAPK1 EGFR CCND1

Column: 4758189.f1.docx-0-Supplementary_Table_S1_Degree_of_the_potential_targets_of_YGJ_and_YGJ-BBB_2
Caption: Table S1. Degree of the potential targets of YGJ and YGJ-BBB. Table S2. PDB ID of key targets. Table S3. Basic information of all molecular docking results  Click here for additional data file
Genes (21): MAOA SLC6A4 PIK3CA VDR SLC6A2 MTOR ACHE NOS2 AR DRD2 HSP90AA1 BCHE MAP2K1 ESR1 PARP1 ABL1 MAOB CNR1 JAK2 MTNR1A ESR2

Column: 4758189.f1.docx-1-Supplementary_Table_S2_PDB_ID_of_key_targets
Caption: Table S1. Degree of the potential targets of YGJ and YGJ-BBB. Table S2. PDB ID of key targets. Table S3. Basic information of all molecular docking results  Click here for additional data file
Genes (30): ERBB2 BRAF VEGFA ERBB4 EGFR INSR NOS3 MAPK1 MCL1 PDGFRB ESR2 BCL2 MAP2K1 MMP2 PIK3CA FGFR1 PRKAA1 GSK3B ESR1 CCND1 KIT MMP9 NTRK1 MTOR AKT1 RXRA HSP90AA1 JAK2 IL2 IGF1R

Column: 4758189.f1.docx-2-Supplementary_Table_S3_Basic_information_of_all_molecular_docking_results_2
Caption: Table S1. Degree of the potential targets of YGJ and YGJ-BBB. Table S2. PDB ID of key targets. Table S3. Basic information of all molecular docking results  Click here for additional data file
Genes (28): HSP90AA1 VEGFA ESR2 KIT MTOR INSR PIK3CA JAK2 MCL1 IGF1R ERBB2 NOS3 GSK3B AKT1 NTRK1 MAPK1 PRKAA1 CCND1 FGFR1 MAP2K1 BCL2 ESR1 RXRA IL2 EGFR MMP9 BRAF ERBB4
